Paper: PMC3323629
Source: Rummagene, which extracts columns of genes from supplementary tables. Genes are given as human symbols even where the study used another organism, and not in the table's order.

Column: pone.0033770.s004.doc-0-Gene_Symbol
Caption: **Table S4**  Differentially methylated CpG islands overlapping between IPF and cancer. (DOC)  Click here for additional data file
Genes (246): UNKL, CYTH3, ZBTB47, NOTCH1, AGO2, NANOS3, NPHP4, H6PD, TTLL8, INTS1, PDZRN3, MAEA, MYO1C, GNG7, CSPG4, OGFOD3, CBX2, RFLNA, PTDSS2, HKDC1, ADPRHL1, BEND7, PTPRN2, PIEZO1, RAB40C, PLXNB2, SUN2, MYT1L, EIF2AK2, AKT1, HHIPL1, NPR1, ARHGEF10, UBTD1, EIF3L, WNT4, RADIL, CSNK1G2, PIGG, FRMD8, ABCA3, RPTOR, FBRSL1, MYOM2, TBC1D20, ALDH3B2, FHDC1, MCM5, SMPDL3B, XAB2, KAT2B, SMARCA4, TAS1R2, SLC27A1, ZNF598, SLC4A11, CBS, AGPAT3, RERE, GRM2, GJA8, MAFK, TEX14, ZC3H7B, TNK2, KCNH1, BCAR1, RAB11FIP3, TSC2, DPYSL4, FGF3, PI16, PLEKHM2, CABP7, PLXNA3, GLT8D1, EHMT1, HELZ2, CTBP1, FBXL18, ZNF785, KIF12, RABL6, PRM2, CTBP2, KIF26B, C1orf159, RGS12, FAM171A1, RYR1, PCBP3, MVD, ALDH4A1, MAPK8IP3, IL36B, NOL4L, PHRF1, COL6A5, KANK2, PRKCZ, PCNT, KLHL25, STRA8, CLEC16A, RAB35, PRPF6, FAM20C, CRPPA, KDM4B, USP20, DNAJB6, C5orf58, ATP13A1, GPC1, TRAP1, GFRA2, SLC45A4, PANK4, LMNB2, SLC9D1, TONSL, TBCD, CSMD2, CFAP46, PIP5KL1, CIAO3, RFX2, FUT6, MUC5B, CBFA2T3, KCNQ1, SHC2, KNDC1, RPL19, CHMP6, PLEKHG4B, SLC12A7, SETD1B, GATA4, NACC2, IGF2R, SYPL1, EIF3B, THBS2, LRP5, KLHDC4, LEFTY1, PTP4A3, ARFGAP1, ARHGAP39, CPLX1, LTBP4, FUT3, ZBTB46, SRC, NFATC1, PKD1, OPLAH, NPTXR, ZNF71, OBSCN, HGS, FUT1, CDH23, SACK1E, PRAM1, CTDP1, PACS2, ZAP70, IQGAP3, MAD1L1, CCDC112, TIMM44, CACNA1H, TBC1D16, MORN1, MYO1D, PPP2R2D, PPP2R3B, HAGH, SCN4A, CASZ1, HDAC4, SDF4, ST6GALNAC3, TEDC1, CREBBP, LONP1, MEGF6, BRF1, CARM1, ATAD3A, GRAMD4, FZR1, PTOV1, CCND1, CLCN7, ATP11A, KCNJ12, TSNARE1, SRPK1, BTBD2, CDH4, GRK6, RBFOX3, LRPAP1, XK, NBPF11, QTGAL, SBF1, GPR142, MSI1, CASKIN1, RTN4RL1, CLPSL1, PROC, BRD1, ZFP64, KCNIP1, COL4A2, RASA3, GAS6, KCNQ2, GALNT9, ZNF445, ZMYND10, MBP, SLC45A1, CLMB, HAPLN3, ZFPM1, ZGPAT, COL9A3, HGFAC, RTP1, EPHA2, LMF1, CABLES2, CRACD, LFNG, NOD1, NXN, MGRN1, VIPR2, FOXK2, PLXNA1

Column: pone.0033770.pdf-3-Unnamed_1
Genes (19): BTBD9, EIF3L, MEIS3, NOL10, GNG7, SCAI, PPP1R1B, ARHGDIA, LHX3, ST6GALNAC3, SYPL1, KBTBD11, ZNF746, TBC1D20, ATPAF1, CRPPA, STK17B, SRPK1, RADIL

Column: pone.0033770.s002.doc-0-Gene_Symbol
Caption: , **Table S2**  Differentially methylated CpG islands distinguishing IPF from controls. (DOC)  Click here for additional data file
Genes (359): PACS2, COL9A3, ATPAF1, HAPLN3, C5orf58, PLXNA1, FAM20C, NADK, RIPK4, PIEZO1, TSC2, ZNF71, GLT8D1, NACC2, CABP7, ARRDC5, GPR142, RFLNA, ATP13A1, PROC, KAT2B, IQGAP3, TBC1D22A, ZNF598, SS18L1, PIGG, HDLBP, ZCCHC14, TRAK1, JARID2, CABLES2, RBM33, CRPPA, CBX2, RGS12, HELZ2, LEFTY1, UNKL, PHRF1, NXN, QTGAL, MGAT5B, PANK4, AGPAT3, RAB35, MYO1D, PRDM16, EXTL3, ZNF445, STK3, LRPAP1, FBRSL1, LTBP4, ZMYND10, PIP5KL1, TIMM44, RAB11FIP3, PPP2R2D, CARS2, RADIL, MSI1, LRP5, CLDN18, MTARC1, DDC, BRD1, WFS1, NCOR2, SRPK1, CPLX1, ADPRHL1, RABL6, CLCN7, PRPF6, BMP8B, NPR1, TPPP, RTN4RL1, KCNQ2, CASKIN1, FUT6, H2AC6, FGF3, SLC47A2, ADGRD1, EHMT1, EIF2AK2, PI16, TAFA5, SYPL1, CCDC112, HGFAC, ALDH4A1, SMARCA4, TFDP1, PDE9A, HGS, SCN4A, ST6GALNAC3, OGFOD3, AGO2, SLC45A1, CSNK1G2, INTS1, TMEM255B, NOL4L, MVD, CRB2, SUN2, ADGRL3, CREBBP, CLPSL1, ZEB2, EIF3L, APCDD1, PLEKHG4B, CTBP1, CRACD, RTL1, EMILIN2, COL6A5, H4C7, HHIPL1, ARFGAP1, IGF1R, GRAMD4, ATP11A, SBF1, COL23A1, RPL19, PTDSS2, PLEKHM2, GNG7, AKT1, PPM1F, TSNARE1, ZFP64, CFAP46, BRF1, CYTH3, TRAP1, MMEL1, KDM4B, ABHD17A, LONP1, TOLLIP, PRM2, ZGPAT, CIAO3, NFATC1, CCND1, MCF2L, C1orf159, C1QTNF6, KLHL25, CASZ1, ISM1, XK, PLXNB2, DBP, TBC1D20, MCM5, PRAM1, BTBD9, ADARB2, MUC5B, RHBDF2, COL18A1, EIPR1, RNF185, GFRA2, NPHP4, COL6A3, TNFRSF4, DNAJB6, PACSIN1, RPTOR, MGRN1, FUT3, LAMP1, NOL10, TUBGCP6, SLC9D1, NOD1, MBP, AGAP1, BTBD2, GJA8, FUT1, ARHGDIA, ACSF3, AFDN, ALDH3B2, HEBP1, KIF12, GFM1, COL4A2, THBS2, PDZRN3, OCA2, ZBTB16, PLXNA3, WNT4, FRMD8, FAM171A1, TONSL, FBXL18, MYOM2, MAEA, BCAR1, CLEC16A, PKD1, GRM2, CSPG4, SHC2, ZNF785, ZBTB46, MAPK8IP3, KAT2A, MAD1L1, LFNG, ERAL1, GGA2, ZFPM1, CTTN, RTP1, GALNT9, CLSTN1, LMF1, PTOV1, EFNA2, SLC17A7, PRKCZ, BANP, SLC27A1, ARSD, ADD1, CBS, UBTD1, KBTBD11, FHDC1, PCNT, EPHA2, ARHGEF10, DIRAS3, STRA8, KLC1, NPTXR, DIP2C, PTPRN2, HDAC4, BEND7, GRK6, RBSN, TAS1R2, CTDP1, ADAP1, RASA3, SRC, CDH23, MAFK, SLC7A5, SLC4A11, SLC12A7, CTBP2, KIF26B, MEGF6, IGF2R, TERT, CBFA2T3, LMNB2, SYNGAP1, SMPDL3B, TNK2, KNDC1, HKDC1, DPYSL4, MYT1L, RERE, HAGH, TBCD, KCNIP1, MED28, KCNQ1, ZAP70, H6PD, KCNJ12, OPLAH, CACNA1H, MYO1C, IL36B, PPP1R1B, SCAI, TEDC1, GALNS, SETD1B, TBC1D16, NANOS3, KCNH1, RBFOX3, CHMP6, PTP4A3, MEIS3, THSD4, SGSH, DYNC2I1, ZBTB47, NOTCH1, GPC1, FOXK2, USP20, KLHL21, RFX2, RAB40C, LHX3, WDR5, SLC45A4, ATP9B, FZR1, ARFGEF2, MORN1, PPP2R3B, SH3BP4, STK17B, KANK2, DYNLL2, ATAD3A, KLHDC4, CXCL3, CDH4, CLMB, TTLL8, COL15A1, HECA, OBSCN, SACK1E, CSMD2, ABCA3, XAB2, GATA4, TEX14, RYR1, BCL6, HERC2, ANKRD11, UVSSA, SDF4, VIPR2, NBPF11, EIF3B, RBM15B, ZC3H7B, CARM1, EBF3, GAS6, PCBP3, ARHGAP39, INPP5A, BRSK2
